Paper: PMC12457353
Gene lists read by software from the paper's tables and supplementary files (Rummagene). Names were converted to human gene symbols, whatever the organism studied; row order is not kept.

Column: Table_1.XLSX-Table_S3-Unnamed_1
Genes (852): AAK1 ABCA1 ABCB1 ABCB4 ABCC1 ABCD1 ABL1 ACACA ACADS ACADVL ACHE ACO1 ACOT1 ADA ADAM10 ADAM17 ADAMTS4 ADCY1 ADCY10 ADCY2 ADCY3 ADCY4 ADCY6 ADCY7 ADGRE1 ADH1A ADH1C ADK ADORA1 ADORA2A ADORA3 ADRA2C ADRM1 ADSS2 AGTR1 AGTR2 AHCY AKR1C1 AKR1C3 AKT1 ALDH1B1 ALOX12 ALPI ALPL AMD1 AMPD3 AMY1A AMY2A ANPEP APEX1 APH1A APH1B APLNR AR ASNS ATAD2 ATF1 ATF2 ATG4B ATIC AURKA AVPR1B AXL B4GALT1 BACE1 BACE2 BAX BCL2L1 BIRC2 BIRC3 BLM BMP1 BMP2K BRCA1 BRDT BRS3 BST1 C1S C3AR1 C5AR1 CA1 CA13 CA5B CA7 CABP2 CACNA1A CACNA1B CACNA1H CACNA1I CACNA2D4 CACNB2 CACNG4 CACNG8 CAD CALCRL CALHM2 CALR3 CANT1 CAPN1 CAPN2 CAPNS1 CAPRIN1 CARM1 CASP1 CASP10 CASP2 CASP3 CASP4 CASP5 CASP6 CASP7 CASP8 CASP9 CAT CBX2 CBX4 CBX5 CBX6 CBX8 CCAR2 CCL2 CCNA1 CCNA2 CCNB1 CCNB3 CCNC CCND1 CCND3 CCNDBP1 CCNE1 CCNE2 CCNH CCNK CCNL2 CCNO CCNT1 CCNT2 CCNY CCR1 CCR5 CCR8 CD22 CD69 CDA CDC14A CDC25A CDC25B CDC25C CDC7 CDH1 CDK10 CDK11A CDK11B CDK12 CDK13 CDK14 CDK16 CDK17 CDK19 CDK2 CDK20 CDK2AP1 CDK2AP2 CDK3 CDK4 CDK5 CDK5R1 CDK6 CDK7 CDK8 CDK9 CDKL3 CDKL4 CDKL5 CDKN1A CDKN1B CDY1B CDYL CDYL2 CELA1 CELA2A CER1 CES2 CFTR CGAS CHEK2 CHERP CHRM1 CHRM3 CHRM4 CHRM5 CHRND CHUK CISD1 CKS1B CLK1 CLK2 CLK4 CMA1 CMC1 CNR2 COMT CORO1A COX11 COX7A1 CP CPA3 CPT1C CPT2 CRBN CREB1 CSF1 CSK CSNK2A1 CSNK2B CTRC CTRL CTSA CTSB CTSC CTSD CTSF CTSG CTSH CTSK CTSL CTSS CTSV CUL1 CXCR4 CYP1A1 CYP1B1 CYP2C19 CYP2D6 CYP3A4 CYP51A1 DAGLA DAO DBF4 DCUN1D1 DHODH DIABLO DNAJA2 DNAJC27 DNMT3A DNMT3L DNPEP DPP4 DPP7 DPP8 DPP9 DRD1 DRD3 DRD4 DTYMK DUSP1 DUSP3 DUT DYRK1A E2F1 ECE1 EGFR EGLN1 EHHADH EIF4A1 ELANE ENPEP ENPP1 EPHB2 EPHX1 EPHX2 EPOR ERAP1 ERAP2 ERBB2 ERN1 ESR1 ESR2 ESRRB F11 F2R F2RL1 FAAH FAP FBP1 FCER2 FCGRT FDFT1 FDPS FFAR1 FGF1 FGR FKBP5 FLT1 FNTA FNTB FOXO3 FPR1 FPR3 FUCA1 FURIN FYN GAA GABRA1 GADD45B GAK GALK1 GALR2 GAPDH GART GAST GBA1 GBA2 GDA GFM2 GGH GGTA1 GHSR GIP GLI1 GLRA1 GLUL GNAI1 GNAI2 GNAS GNAT3 GNPAT GNRHR GOT1 GOT2 GPBAR1 GPR139 GPR142 GPR35 GPR55 GPR6 GPR88 GPT GRB2 GRIK3 GRIN2C GRIN2D GRIN3B GRK1 GRM2 GRM6 GSK3A GSK3B GSR GSTO1 GUCY1B1 GUSB HADHA HADHB HCN1 HCN3 HDAC1 HDAC10 HDAC11 HDAC2 HDAC3 HDAC5 HDAC6 HDAC7 HDAC8 HDAC9 HELLS HEPH HEXA HEXB HGF HGFAC HIF1A HK1 HK2 HLA-A HLA-DRB1 HLA-DRB3 HMGCR HMOX1 HPGD HPGDS HPRT1 HPSE HRAS HSD11B2 HSD17B1 HSD17B10 HSP90AA1 HSP90AB1 HSPA5 HSPA8 IARS1 ICAM1 IDE IDH2 IDO1 IGF1R IKBKB IL1B IL2 IL2RA IL3 IL6 IMMT IMPDH1 INCENP INS IRAK1 ITGA2B ITGA4 ITGAL ITGAV ITGB2 ITGB7 ITK JAK1 JAK2 JAK3 JMJD1C JUN JUNB KAT2B KCNA5 KCNK9 KDM1A KDM4A KDM4B KDM4C KDM4E KDM5A KDM5B KDM5C KEAP1 KIF11 KLK1 KLK2 KLK3 KLK4 KLK5 KLK7 KLK8 KLKB1 KMO KRAS KYNU LAP3 LARS1 LCK LDHB LGALS1 LGALS8 LGALS9 LGMN LHB LIG1 LIMK1 LIMK2 LMNA LNPEP LOXL2 LPAR2 LRP1 LSS LTA4H LTB4R LY96 MALT1 MAOA MAOB MAP1LC3B MAP2 MAP2K1 MAP2K2 MAP4K4 MAPK1 MAPK10 MAPK3 MAPK8 MAPKAPK2 MARK3 MARK4 MBOAT4 MC1R MC3R MC4R MC5R MCL1 MCM3 MCU MDM2 MDM4 MED23 MEF2D MERTK METAP1 METAP1D METAP2 MGMT MICOS10 MICU1 MKNK1 MKNK2 MLNR MMEL1 MMP12 MMP13 MMP14 MMP17 MMP2 MMP3 MMP7 MMP8 MNAT1 MPI MRPL20 MRPL3 MRPS12 MRPS24 MRPS27 MRPS7 MT-ND4 MTFP1 MTNR1B MTOR MYC MYO1E NAAA NAALAD2 NAMPT NBN NCOR1 NCSTN NDUFA12 NDUFA5 NDUFB10 NDUFB2 NDUFB6 NDUFS1 NDUFS6 NDUFV1 NES NF1 NFE2L2 NFKB1 NFKBIA NISCH NMUR2 NOD2 NOS2 NOS3 NOTUM NPC1 NPEPL1 NPEPPS NPPB NPR3 NPY1R NR1H2 NR1H3 NR1I2 NR1I3 NR4A1 NTSR1 NUP54 OGA ONECUT1 OPRD1 OPRK1 OPRL1 OPRM1 OXTR P2RX3 P2RX4 P2RX7 P2RY4 P2RY6 P4HB P4HTM PAM PARP1 PARP10 PARP3 PCMT1 PCNA PCSK1 PCSK5 PDCD4 PDE10A PDE11A PDE1A PDE1B PDE3B PDE4B PDE4C PDE6A PDE6B PDE6C PDE6D PDE6H PDE7A PDE8A PDE8B PDE9A PDGFRA PDGFRB PDHA2 PDHB PDPK1 PDYN PEPD PEX1 PEX11A PEX13 PEX5 PEX7 PFKFB2 PFKFB4 PGGT1B PHEX PIK3CA PIK3CB PIK3CD PIK3CG PIK3R5 PIM1 PIM2 PIM3 PIN1 PKN1 PLA2G10 PLAT PLAU PLAUR PLCB2 PLCG1 PLD2 PLG PLK4 PLXND1 PNP PNPLA6 POLG PPARA PPARD PPIA PPM1B PPP2CA PRCP PRDX5 PRKAA1 PRKACA PRKCG PRKCH PRKCQ PRKCZ PRMT1 PSEN1 PSEN2 PSENEN PSMA1 PSMA2 PSMA3 PSMA4 PSMA5 PSMA6 PSMA7 PSMA8 PSMB1 PSMB10 PSMB11 PSMB2 PSMB3 PSMB4 PSMB5 PSMB6 PSMB7 PSMB8 PSMB9 PSMC1 PSMC2 PSMC3 PSMC4 PSMC5 PSMC6 PSMD1 PSMD11 PSMD12 PSMD13 PSMD14 PSMD2 PSMD3 PSMD4 PSMD6 PSMD7 PSMD8 PTGDR2 PTGER4 PTGIR PTK2B PTPN1 PTPN11 PTPN2 PTPN9 PTPRA PTPRB PTPRC PYGB QPCT RAD1 RAD21 RAD51 RELA REN RGS12 RIF1 RNPEP RNPEPL1 ROCK1 RORB RORC RPS6KA1 RPS6KA6 RRM1 RXFP1 RXRA S100A13 S1PR2 SAE1 SCARB1 SCD SCN2A SDHB SELL SELP SEM1 SERPINE1 SETD2 SETD7 SHH SI SIGMAR1 SIRT1 SIRT2 SIRT3 SKP1 SKP2 SLC10A2 SLC15A1 SLC19A1 SLC1A1 SLC1A2 SLC1A5 SLC22A12 SLC28A2 SLC29A1 SLC2A1 SLC37A4 SLC4A2 SLC5A1 SLC5A2 SLC5A4 SLC6A13 SLC6A3 SLC6A4 SLC6A5 SMAD3 SOAT1 SOAT2 SPHK1 SPHK2 SPPL2A SPSB2 SRC SRD5A1 SREBF2 ST14 STAR STAT1 STAT3 STAT6 STING1 STK3 STK4 STMN1 SURF1 SYK TACR1 TACR3 TAF1 TAOK1 TAOK3 TARS1 TAS1R1 TAS1R2 TAS1R3 TAS2R31 TASP1 TBK1 TBXA2R TDP1 TDP2 TFAM TFPI TFRC TGM2 THBS1 THRA TLR4 TLR7 TMPRSS15 TMPRSS6 TNF TNK1 TNNT2 TOP1 TP53 TPSAB1 TREH TRIM24 TRPV1 TRPV4 TTK TUBB1 TUFM TXNRD1 TYMP TYMS TYR TYRO3 UCP2 ULK1 UQCR11 UROS UTS2R VCAM1 VCP VEGFA VHL VIM VIPR1 VIPR2 WDR5 WNK3 WNT3 XDH XIAP XPNPEP1 XPNPEP3 YARS1 YES1 ZAP70

Column: Table_1.XLSX-Table_S3-Unnamed_2
Genes (261): ABCD2 ACACB ACE ACE2 ACVRL1 ADAMTS5 ADCY5 ADCY8 ADCY9 ADCYAP1R1 ADH1B ADORA2B ADRA1A ADRA1B ADRA1D ADRA2A ADRA2B AFP AGT AKR1B1 AKR1C2 ALDH1A2 ALOX15 AOC3 AOPEP APOE ASPH AURKB AVPR1A BCHE BCL2 CA12 CA14 CA2 CA3 CA4 CA5A CA6 CA9 CAMKK2 CBX7 CCKAR CCKBR CCNB2 CCND2 CCR3 CCR6 CD38 CDC20 CDK1 CDK15 CDK18 CDKL1 CDKL2 CDKN2A CES1 CHEK1 CHRM2 CHRNA1 CHRNA7 CHRNB4 CNR1 CPA1 CPB1 CPB2 CPT1B CTRB1 CTSE CYP19A1 CYP1A2 CYP26A1 CYP2A6 CYP2E1 CYSLTR2 DDO DLG4 DPYD DRD2 DRD5 EDN2 EDNRA EDNRB EPHA2 F10 F12 F13A1 F2 F7 FASN FER FFAR4 FGF2 FGFR1 FN1 FOLH1 FOSL1 FPR2 FSHB FUT6 GALR1 GC GCK GLI2 GRIA1 GRIA2 GRIN1 GRIN2A GRIN2B GRIN3A GRK5 GRM4 GSTM1 GSTP1 GUCY1A1 GUCY1A2 GUCY2C HCAR2 HCN2 HCN4 HLCS HPN HRH2 HRH3 HSD11B1 HSD17B2 HSPG2 HTR1A HTR1B HTR2A HTR2B HTR2C HTR7 IL11 IL23R IL33R ILK ITGA2 ITGA5 ITGB1 ITGB3 KCNA3 KCNH2 KCNQ1 KDR KISS1R KIT KLF5 LEP LGALS3 LGALS4 LGALS7 LGALS7B LIPG LRP2 LRP4 LVRN MESP1 MET MGAM MGAM2 MIF MME MMP1 MMP10 MMP11 MMP16 MMP9 MPO NMBR NMUR1 NOS1 NOTCH1 NOX1 NPFFR1 NPFFR2 NPPA NPR1 NPR2 NPY NPY4R NR3C2 NTRK3 NTSR2 ORM1 ORM2 P2RX1 P2RY12 P2RY2 PADI1 PADI2 PADI3 PADI4 PCSK2 PCSK6 PCSK7 PDE1C PDE2A PDE3A PDE4A PDE4D PDE5A PDE6G PDE7B PGA5 PGC PIK3R1 PLA2G2A POMC POU5F1 PPARG PPARGC1A PROC PRSS1 PRSS8 PTGDR PTGER2 PTGES PTGS1 PTGS2 PYGL PYGM QRFPR RET ROCK2 S100A8 S1PR5 SCN3A SCN4A SCN9A SELE SLC15A2 SLC1A3 SLC22A6 SLC22A8 SLC28A3 SLC2A4 SLC40A1 SLC6A11 SLC6A2 SLC7A5 SLC8A1 SOX2 SSTR2 ST3GAL1 TAAR1 TACR2 TDO2 TERT TK1 TLR2 TLR9 TMPRSS11D TNNC1 TNNI3 TOP2A TPH1 TRPA1 TRPM8 TTR ULK3 XPNPEP2

Column: Table_1.XLSX-Table_S4-Table_S4_Univariate_logistic_regression_of_52_genes_associated_with_disease_prognosis
Genes (52): ADCYAP1R1 ADRA1A ADRA1D AFP ALDH1A2 AOC3 APOE AURKB CA2 CA5A CCNB2 CD38 CDC20 CDKN2A CES1 CHEK1 CPA1 CYP2E1 DLG4 DRD5 EDNRA F10 F12 FGF2 GRIN1 GRM4 HCN2 HRH2 HSD11B1 HTR2B HTR2C IL11 ITGA2 MMP11 NR3C2 NTRK3 P2RX1 PDE4D PDE5A PGC PIK3R1 PPARGC1A PRSS8 PTGS2 PYGM SLC15A2 SLC2A4 SLC8A1 TACR2 TK1 TOP2A ULK3
